Paper: PMC9963445
Gene lists read by software from the paper's tables and supplementary files (Rummagene). Names were converted to human gene symbols, whatever the organism studied; row order is not kept.

Column: pharmaceutics-15-00446.nxml--Formulations
Caption: naked eye, (ii) good palatability and (iii) sufficient apparent viscosity to the naked eye (**Table 2**)  Tested formulations of nicardipine hydrochloride 2 mg/mLF1F2F3F4F5F6F7F8F9F10F11F12F13F14
Genes (10): ATP5PF, F10, F11, F12, F2, F3, F5, F7, F8, F9
